Gene lists read by software from the paper's tables and supplementary files (Rummagene). Names were converted to human gene symbols, whatever the organism studied; row order is not kept.

Genes (5): CD19 NCAM1 CD8A CD14 CD4
Column: jcmm0016-0531.nxml--Unnamed_0

Paper: PMC3822929
